Paper: PMC6330996
Source: Rummagene, which extracts columns of genes from supplementary tables. Genes are given as human symbols even where the study used another organism, and not in the table's order.

Column: medscimonit-25-193.nxml--Official_symbol; medscimonit-25-193.nxml--Gleason_score_HMTs_expression_one-way_ANOVA_top_11_HMTs_were_filled_with_yellow_color; medscimonit-25-193.nxml--Unnamed_2; medscimonit-25-193.nxml--Gene
Caption: correlation coefficients, the Spearman correlation, Kendall rank correlation, and Pearson correlation analysis were performed (**Table 2**)  Associations between HMTs expression and CNAs or methylation stateSpearmanWHSC1L1SETDB2SETD6SMYD4EZH2SETDB1SETD8SUV39H2SETD3EZH1EHMT1SUV420H1PRDM4SETD4SETD5KMT2CSMYD5PRDM13PRDM12SETD2PRDM2PRDM15SETMARKMT2ASMYD3WHSC1PRDM10SETD1ASETD7SETD1BKMT2ESMYD2PRDM5PRDM6PRDM14ASH1LPRDM11NSD1DOT1LPRDM9EHMT2SUV420H2KMT2BKMT2DPRDM16PRDM7MECOMPRDM1SMYD1PRDM8SUV39H1
Genes (51): ASH1L, DOT1L, EHMT1, EHMT2, EZH1, EZH2, KMT2A, KMT2B, KMT2C, KMT2D, KMT2E, KMT5A, KMT5B, KMT5C, MECOM, NSD1, NSD2, NSD3, PRDM1, PRDM10, PRDM11, PRDM12, PRDM13, PRDM14, PRDM15, PRDM16, PRDM2, PRDM4, PRDM5, PRDM6, PRDM7, PRDM8, PRDM9, SETD1A, SETD1B, SETD2, SETD3, SETD4, SETD5, SETD6, SETD7, SETDB1, SETDB2, SETMAR, SMYD1, SMYD2, SMYD3, SMYD4, SMYD5, SUV39H1, SUV39H2

Column: medscimonit-25-193.nxml--Unnamed_0
Genes (17): DOT1L, EZH2, KMT2B, MECOM, NSD2, PRDM10, PRDM11, PRDM12, PRDM15, PRDM16, PRDM6, SETD7, SMYD1, SMYD2, SMYD3, SMYD4, SUV39H2
